Paper: PMC12000010
Gene lists read by software from the paper's tables and supplementary files (Rummagene). Names were converted to human gene symbols, whatever the organism studied; row order is not kept.

Column: fnins-19-1522964.nxml-Table_1-Unnamed_4
Genes (12): FAU HTR1E RPS19 RPS20 RPS21 RPS23 RPS24 RPS25 RPS26 RPS27 RPS28 RPS29
